Paper: PMC6107681
Gene lists read by software from the paper's tables and supplementary files (Rummagene). Names were converted to human gene symbols, whatever the organism studied; row order is not kept.

Column: fnmol-11-00283.nxml--Antigen
Caption: Aliquots of 30 μg of hippocampal homogenate and nuclear fraction or **1**  Primary antibodies and blocking conditions usedβ-ActinGFAPGluA1GluA2Homer1LIMKpT508-LIMKMYPT1pT853-MYPT1NR1NR2ANR2BSynapsin
Genes (7): GRIA1, PPP1R12A, GRIN2B, GRIA2, GFAP, GRIN2A, LIMK1
